Paper: PMC9975104
Gene lists read by software from the paper's tables and supplementary files (Rummagene). Names were converted to human gene symbols, whatever the organism studied; row order is not kept.

Column: main.nxml--Analyte
Caption: 0.285 (S26), 1.06 (S27), 0.255 (S28), and 0.443 mg/mL (S29), respectively. As shown in **Table 1**  Calibration curves, LODs, LOQs, precision, repeatability, stability, and recovery of twenty-nine compoundsEquationS1S2S3S4S5S6S7S8S9S10S11S12S13S14S15S16S17S18S19S20S21S22S23S24S25S26S27S28S29
Genes (17): RPS20 RPS19 RPS29 RPS17 RPS26 RPS27 RPS23 RPS5 RPS21 RPS24 RPS15 PSMD1 RPS16 RPS28 RPS13 RPS25 RPS18
